Paper: PMC6291424
Source: Rummagene, which extracts columns of genes from supplementary tables. Genes are given as human symbols even where the study used another organism, and not in the table's order.

Column: Table_2.xlsx-Supp_Table_2A-Unnamed_1
Caption: and PT50 as gene sets were performed with parameters as shown in Supplementary Table **2d**  Click here for additional data file
Genes (147): ABCB9 ABLIM1 ACTG1 AGO3 AHCYL1 AKAP1 AKAP7 AMMECR1 APBB2 ARFGAP2 ARRDC3 ATL2 ATXN3 AXIN1 B3GNT2 BACH2 BAHD1 BAP1 BICRA CCNJ CCNT1 CD28 CDK2 CEP85 CHD6 CHD7 CHMP7 CLASP2 CLCF1 CLCN3 CLOCK CNP COPS2 CORO7 CPSF2 CSNK1D CYB5B DDX6 DHCR24 DUSP1 E2F2 EGLN3 EIF4EBP2 EIF5 ELAVL1 EML5 ENY2 FEM1C FLOT1 FPGT GATAD2B GIGYF1 GLCCI1 GLUL GPR137 GXYLT1 HIF1AN HOMER1 IFI30 IRF1 KDM2B KIF2A KLF13 KREMEN1 LATS2 LBH LCLAT1 LPP MAFG MAP3K1 MAP4K5 MAPKAPK2 MBNL3 MLXIP MOSPD2 MPHOSPH9 MRPL48 NAA15 NAA30 NCOA2 NDRG3 NSUN4 NUFIP2 NUMB NUP153 OXSR1 PAFAH1B2 PEX5 PIK3C2A PLXDC2 POU2F1 PPM1F PPP1R7 PPP2R2A PPP3CA PPP6C PPP6R3 PRKCE RAB19 RAB29 RAB6B RAPH1 RASA1 RDX RSBN1 SEMA6D SEPHS1 SERF2 SERTAD2 SFXN1 SGMS1 SH3BP1 SLBP SLC25A35 SLC39A14 SLC71A1 SNX4 SPATA2 SSBP3 STK40 STUB1 STX12 SUPT16H TACC1 TACC2 TAF4 TBC1D22A TFRC TM9SF3 TMED10 TMOD2 TNS1 TSPAN31 UBE2K UBN1 VAMP4 VAPB VAV3 VPS26B VPS39 WDR20 WDR5 YWHAE ZC3H12C ZDHHC20 ZFP36L1 ZSWIM6

Column: Table_2.xlsx-Supp_Table_2A-Unnamed_2
Caption: and PT50 as gene sets were performed with parameters as shown in Supplementary Table **2d**  Click here for additional data file
Genes (146): ABCB9 ABLIM1 ACTG1 AGO3 AHCYL1 AKAP1 AKAP7 AMMECR1 APBB2 ARFGAP2 ARRDC3 ATL2 ATXN3 AXIN1 B3GNT2 BACH2 BAHD1 BAP1 BICRA CCNJ CCNT1 CD28 CDK2 CEP85 CHD6 CHD7 CHMP7 CLASP2 CLCF1 CLCN3 CLOCK CNP COPS2 CORO7 CPSF2 CSNK1D CYB5B DDX6 DHCR24 DUSP1 E2F2 EGLN3 EIF4EBP2 EIF5 ELAVL1 EML5 ENY2 FEM1C FLOT1 FPGT GATAD2B GIGYF1 GLCCI1 GLUL GPR137 GXYLT1 HIF1AN HOMER1 IFI30 IRF1 KDM2B KIF2A KLF13 KREMEN1 LATS2 LBH LCLAT1 LPP MAFG MAP3K1 MAP4K5 MAPKAPK2 MBNL3 MLXIP MOSPD2 MPHOSPH9 MRPL48 NAA15 NAA30 NCOA2 NDRG3 NSUN4 NUFIP2 NUMB NUP153 OXSR1 PAFAH1B2 PEX5 PIK3C2A PLXDC2 POU2F1 PPM1F PPP1R7 PPP2R2A PPP3CA PPP6C PPP6R3 PRKCE RAB29 RAB6B RAPH1 RASA1 RDX RSBN1 SEMA6D SEPHS1 SERF2 SERTAD2 SFXN1 SGMS1 SH3BP1 SLBP SLC25A35 SLC39A14 SLC71A1 SNX4 SPATA2 SSBP3 STK40 STUB1 STX12 SUPT16H TACC1 TACC2 TAF4 TBC1D22A TFRC TM9SF3 TMED10 TMOD2 TNS1 TSPAN31 UBE2K UBN1 VAMP4 VAPB VAV3 VPS26B VPS39 WDR20 WDR5 YWHAE ZC3H12C ZDHHC20 ZFP36L1 ZSWIM6

Column: Table_2.xlsx-Supp_Table_2C-Unnamed_1; Table_2.xlsx-Supp_Table_2C-Unnamed_2
Caption: and PT50 as gene sets were performed with parameters as shown in Supplementary Table **2d**  Click here for additional data file
Genes (141): ABI2 ACTB ACTG1 ACTN1 ACTN4 APC ARAF ARHGEF1 ARHGEF12 ARHGEF4 ARHGEF6 ARHGEF7 ARPC1A ARPC1B ARPC2 ARPC3 ARPC4 ARPC5 ARPC5L BRAF CALM1 CALM2 CALM3 CDC42 CDIPT CDS2 CFL1 CFL2 CRK CRKL CSK CYFIP1 CYFIP2 DGKA DGKD DGKE DGKH DGKQ DGKZ DIAPH3 EGF ENAH F2R FGD3 FGF13 FGF4 FGF7 FGFR2 GNA12 GNA13 GSN HRAS IMPA1 IMPA2 INPP1 INPP4B INPP5B INPP5D INPP5E INPPL1 IPPK IQGAP1 IQGAP2 IQGAP3 ITGA2B ITGA3 ITGA4 ITGA6 ITGAV ITGB1 ITGB2 ITGB5 ITGB7 ITPK1 ITPKB ITPR1 ITPR2 KRAS LIMK1 MAP2K1 MAP2K2 MAPK1 MAPK3 MSN MYH9 MYLK NCKAP1 NCKAP1L NRAS OCRL PAK2 PAK4 PAK6 PDGFA PDGFB PDGFC PFN1 PFN2 PIK3C2A PIK3C3 PIK3CA PIK3CB PIK3CD PIK3CG PIK3R1 PIK3R5 PIP5K1B PLCG1 PLCG2 PPP1CA PPP1CB PPP1R12A PRKCA PTEN PTK2 PXN RAC1 RAC2 RAF1 RDX RHOA ROCK1 ROCK2 RRAS RRAS2 SCIN SLC9A1 SOS2 SSH1 SYNJ1 SYNJ2 TIAM1 TIAM2 TMSB4X VAV1 VAV2 VAV3 VCL WAS WASF2 WASL

Column: Table_1.xlsx-Supp_Table_1-Supplementary_Table_1
Caption: A set of 42**1**  Click here for additional data file
Genes (395): ABCB9 ABLIM1 ACTG1 ACVR1 ADAM10 ADCY6 AGAP1 AGO3 AHCYL1 AHSG AK4 AKAP1 AKAP7 AMMECR1 ANKRD52 APBB2 ARFGAP2 ARHGAP32 ARHGEF26 ARID1A ARRDC3 ASTN2 ATL2 ATP10B ATP8A1 ATXN3 AXIN1 B3GNT2 BACH2 BAHD1 BAP1 BCL6 BEND4 BICD1 BICRA CACNB2 CALCR CAMK2D CAPN5 CCDC116 CCNJ CCNT1 CD28 CD72 CDIP1 CDK1 CDK2 CEP85 CGN CHD6 CHD7 CHMP7 CHTF8 CLASP2 CLCF1 CLCN3 CLDN4 CLOCK CNIH4 CNP CNTNAP4 COL5A1 COPS2 CORO7 CPLX2 CPSF2 CSMD1 CSNK1D CSRNP3 CTNND2 CUL5 CXCL12 CYB5B DAGLB DCAF6 DDI2 DDX6 DENND6A DHCR24 DHRS9 DICER1 DLGAP2 DLX4 DMD DOCK1 DPEP3 DPY19L3 DPYSL3 DPYSL5 DUSP1 DUSP7 E2F2 EBF3 EGLN1 EGLN3 EHD1 EIF4EBP2 EIF5 ELAVL1 ELAVL2 ELOC EML5 ENY2 EPHA5 EPHB3 FAM120C FEM1C FGD6 FGF16 FGF6 FIGN FLOT1 FMOD FNDC5 FOXP3 FPGT FUBP1 FXR1 FZD3 G3BP2 GAD2 GATAD2B GIGYF1 GLCCI1 GLO1 GLRA2 GLUL GPR137 GPR179 GPRIN3 GRB10 GRIK3 GSPT1 GXYLT1 HEATR5A HIF1AN HOMER1 HOXA3 HSF2BP HSPH1 HTT IFI30 IKZF1 IL34 INSYN2A IQSEC2 IRF1 ISL1 ITGA5 ITGB3 ITPR2 JARID2 JAZF1 JMJD8 KANK1 KCNN3 KCNV2 KCTD21 KDM2B KHDRBS3 KIF2A KLF13 KLF3 KREMEN1 KRT84 LATS2 LBH LCLAT1 LENG8 LGALSL LMAN2 LPP LSAMP LYZL6 LZIC MAFG MAP1B MAP3K1 MAP4K5 MAPKAPK2 MAPRE1 MBNL3 MBOAT2 MLEC MLH1 MLXIP MMP16 MOSPD2 MPHOSPH9 MRPL48 MTIF3 MUC19 MYF5 NAA15 NAA50 NCOA2 NDRG3 NECTIN3 NEDD4L NEK9 NFATC4 NGF NKAIN3 NLGN1 NR5A2 NSUN4 NUFIP2 NUMB NUP153 NXPH1 OGFRL1 OSBP2 OTUD6B OVCA2 OXSR1 PABIR1 PAFAH1B2 PAQR8 PARPBP PCDH8 PCDHA10 PDCD6IP PDE11A PDIA3 PDPR PDZD4 PEX5 PHACTR2 PIGV PIK3C2A PLCD4 PLCE1 PLEKHA1 PLXDC2 PLXNA2 PLXNA4 POU2F1 POU2F3 PPM1F PPP1R7 PPP1R9A PPP2R2A PPP2R5C PPP3CA PPP6C PPP6R3 PREPL PRKCE PRPF40A PTPN14 PTPRF RAB14 RAB19 RAB29 RAB6B RAB9B RALGPS1 RAP1B RAPGEF5 RAPH1 RASA1 RBBP4 RBMS1 RCOR1 RCOR2 RDX RET RETREG1 RGS4 RHBDL3 RHOBTB1 RIMS3 RIPOR1 RNF114 RNF144B RNF150 RNF183 RREB1 RSBN1 RSF1 RTL9 SATB2 SCG3 SCN4B SEC14L3 SELENOT SEMA6D SEPHS1 SEPTIN3 SERF2 SERTAD2 SFXN1 SGMS1 SH3BGRL2 SH3BP1 SHISA6 SIM1 SLBP SLC17A8 SLC1A2 SLC24A3 SLC25A35 SLC2A4 SLC39A14 SLC39A9 SLC43A2 SLC45A4 SLC6A6 SLC71A1 SLIRP SMIM13 SNX22 SNX4 SP7 SPATA2 SPC25 SPIDR SRCAP SS18 SSBP3 STAU2 STK40 STRADA STRIP2 STX12 SUCO SWT1 SYDE1 SYDE2 SYN2 SYT6 TACC1 TACC2 TAF4 TARDBP TBC1D22A TECPR2 TENM4 TESK2 TEX261 TFRC THTPA TIMP3 TM9SF3 TMED1 TMED10 TMEM145 TMEM168 TMEM43 TMEM74 TMOD2 TMPRSS11F TNIK TNS1 TOMM6 TRAF4 TRANK1 TSPAN31 TTBK1 UBALD1 UBE2K UBN1 UBN2 UCN2 ULK3 USP28 USP49 VAMP4 VAPB VAT1L VAV3 VPS26B VPS39 VTI1A WASF3 WDR20 WDR5 WDR77 WNK1 WNT2 XPNPEP3 XYLT1 YLPM1 YPEL2 YWHAE ZBTB20 ZBTB21 ZBTB34 ZC3H12C ZDHHC18 ZDHHC20 ZFHX4 ZFP36L1 ZSCAN18 ZSWIM6
